Paper: PMC6309717
Gene lists read by software from the paper's tables and supplementary files (Rummagene). Names were converted to human gene symbols, whatever the organism studied; row order is not kept.

Column: mmc1.xlsx-Table_A_4-Unnamed_9; mmc1.xlsx-Table_A_4-Unnamed_18
Caption: Multimedia component 1
Genes (13): CCL2, IL6, MFGE8, MIF, MMP10, MMP13, MMP2, MMP3, MMP7, MMP9, SERPINE1, TIMP1, VEGFA
